Paper: PMC10509778
Source: Rummagene, which extracts columns of genes from supplementary tables. Genes are given as human symbols even where the study used another organism, and not in the table's order.

Column: ol-26-04-14043.nxml--Target
Caption: validation through the employment of in vivo and in vitro experiments, as revealed in **Table III**  Angiogenesis mimicry-related targets in OCCGB5CD177CD133ALDH1FOXC2PRRX1
Genes (6): PRRX1, CD177, ALDH1A1, FOXC2, CGB5, PROM1
